Source: Rummagene, which extracts columns of genes from supplementary tables. Genes are given as human symbols even where the study used another organism, and not in the table's order.

Genes (17): FAU, RPS13, RPS15, RPS16, RPS17, RPS18, RPS19, RPS20, RPS21, RPS23, RPS24, RPS25, RPS26, RPS27, RPS28, RPS29, RPS5
Column: ADVS-9999-e76464-s001.pdf-1-S1; ADVS-13-e76464-s001.pdf-1-S1

Paper: PMC13422582
